Gene lists read by software from the paper's tables and supplementary files (Rummagene). Names were converted to human gene symbols, whatever the organism studied; row order is not kept.

Genes (12): GLYAT, ATM, FLVCR2, SERPINA1, QPCT, CAT, AGA, TSHZ1, TBX1, GAA, TAT, AGT
Column: ffunb-02-802511.nxml--Unnamed_1; ffunb-02-802511.nxml--Unnamed_2; ffunb-02-802511.nxml--Unnamed_3; ffunb-02-802511.nxml--Unnamed_4; ffunb-02-802511.nxml--Unnamed_5; and 3 more
Caption: the same preferential codons, encoding the same amino acid, except for Valine and Threonine (**Table 2**)  Codon usage patterns for the 14 core mitochondrial protein coding-genes and rps3 in Sclerotiniaceae species (Ciborinia camelliae strain ITAC2, Botryotinia fuckeliana, Ciboria shiraiana, Monilinia fructicola, Monilinia laxa, Sclerotinia borealis, Sclerotinia sclerotiorum) and Glarea lozoyensisGlarea lozoyensisGCTTGTGATGAATTTGGTCATATAAAATTAATGAATCCTCAAAGAAGTACTTGATATTAA

Paper: PMC10512376
